Paper: PMC12034227 (part 2 of 2)
Source: Rummagene, which extracts columns of genes from supplementary tables. Genes are given as human symbols even where the study used another organism, and not in the table's order.

Column: NIHMS2000751-supplement-3.xlsx-C_-_5-way_venn_protein_list-iPOND2-DRIPPER
Genes (323): AARS1, ACIN1, ACLY, ACTN1, ACTN4, ADNP, AIFM1, ALDH1L2, ALDOA, ANAPC1, ANLN, ANP32E, ANXA1, ANXA3, ANXA5, ANXA6, APLF, ARCN1, ATAD5, ATM, ATP5F1A, ATP5F1B, BAZ1B, BLM, BNC2, BRD2, BRD3, BRD4, BUB3, CALD1, CCAR1, CCNA2, CCT2, CCT3, CCT4, CCT5, CCT6A, CCT7, CCT8, CDK1, CDYL, CHAF1A, CHAF1B, CHTF18, CLSPN, CLTC, COPG1, COPS2, CPNE1, CS, CSNK2A1, CTBP1, CTBP2, CTC1, CUL4B, CUL5, CUX1, DCLRE1A, DDX18, DDX42, DDX46, DDX47, DIS3, DNAJA2, DNAJC8, DNMT1, DPF2, DSCC1, DTL, DUS3L, DYNC1H1, ECPAS, ECT2, EHD4, EHMT1, EHMT2, EIF3B, EIF3F, EIF3L, EIF4A3, EIF4G1, ELAVL1, ENO1, ESD, ESF1, EXO1, EXOSC6, FAM111A, FANCA, FEN1, FN1, FOXK1, FOXP1, FTO, FTSJ3, GAPDH, GATAD2A, GATAD2B, GCAT, GINS1, GINS3, GSN, GTF2B, GTF2I, HADH, HCFC1, HEATR3, HELLS, HIRA, HIRIP3, HNRNPF, HSPA4, INTS1, INTS13, INTS4, INTS5, INTS6, INTS7, IPO5, IPO7, IRF2BP1, IRF2BP2, JUP, KIF22, KIF4A, KIFC1, KPNA2, KPNB1, LIG1, LIG3, LYAR, MBD3, MCM10, MCM2, MCM3, MCM4, MCM5, MCM6, MCM7, MCMBP, MDN1, MLH1, MMS22L, MORC2, MPHOSPH8, MPST, MRE11, MSH2, MSH3, MSH6, MTA1, MTAP, MTHFD1, MTREX, NACC1, NANS, NARS1, NBN, NCAPD2, NCAPG, NCBP1, NELFA, NELFB, NFIC, NFKB2, NOC4L, NOP2, NOP58, NOP9, NPM1, NSMCE3, NUMA1, NVL, NXF1, OSTC, PAICS, PARG, PARP2, PCLAF, PCNA, PDS5B, PEBP1, PFN1, PGK1, PIAS1, PIAS2, PIAS4, PKM, PLAA, PMS1, PMS2, PNKP, POGZ, POLA1, POLA2, POLB, POLD1, POLD2, POLD3, POLE, POLE2, POLR2A, PPIA, PPM1G, PPP1CB, PPP1CC, PPP2R1A, PPP2R5D, PRDX2, PREP, PRIM1, PRIM2, PRPF19, PRPF31, PRPF4, PRPF8, PSMA7, PSMC1, PSMC3, PSMC6, PSMD11, PSMD3, PSMD7, PUF60, PUM3, RAD18, RAD50, RARS1, RBBP4, RBBP7, RCOR1, RECQL5, RFC1, RFC2, RFC3, RFC4, RFC5, RIF1, RMI1, RNASEH2A, RNASEH2B, RNF20, RPA1, RPA2, RPL10A, RPL23A, RPL32, RPL5, RPRD1B, RPS5, RPSA, RSF1, RTF1, SAFB, SAMHD1, SAMM50, SART3, SBNO1, SF3B3, SIMC1, SLF1, SLF2, SMARCA1, SMARCA5, SMARCAD1, SMARCAL1, SMC2, SMC4, SMC5, SMC6, SMCHD1, SMTN, SSRP1, STIP1, STOML2, SUCLA2, SUCLG1, SUPT16H, SUPT5H, SYMPK, TCEA1, TEX10, THUMPD1, TIMELESS, TLK1, TLK2, TLN1, TONSL, TOP2A, TOP2B, TOPBP1, TPI1, TRIM27, TSEN34, TSLIG3B, TUBA1A, TUBB, U2AF1, U2SURP, UBA1, UBTF, UGDH, UHRF1, UHRF2, UNG, USP1, USP5, USP7, VCP, VEZF1, WDHD1, WDR1, WDR48, WIZ, XRCC1, XRCC5, YWHAH, YWHAZ, ZNF384, ZNF462, ZNF516, ZNF518B, ZNF644

Column: NIHMS2000751-supplement-3.xlsx-C_-_5-way_venn_protein_list-NCC-SILAC
Genes (404): AATF, ABRAXAS1, AHR, AK6, AKAP17A, ANP32B, ARGLU1, ARID1B, ARID2, ARL6IP6, ASB3, ASPM, ATAD2, ATAD2B, ATF7IP, ATPAF2, ATRIP, AURKB, BACC1, BAG5, BARD1, BCAS2, BCCIP, BCLAF1, BOD1L1, BRCA2, BRD8, BUD13, C1orf35, C1orf52, CARNMT1, CBX1, CBX3, CBX5, CCDC59, CCDC71, CCDC86, CCNK, CDC45, CDC7, CDYL2, CENPA, CENPB, CENPC, CENPI, CENPK, CENPL, CENPN, CENPO, CENPQ, CENPT, CENPV, CFAP20, CFDP1, CGNL1, CHAC2, CHAF1A, CHAF1B, CHD6, CHEK1, CHEK2, CHTF18, CHTF8, CLSPN, CMSS1, CPSF2, CPSF4, CREBBP, CRK, CRNKL1, CSTF3, CTNNAL1, CUL4B, CWC15, CWC27, CWF19L2, DCAF1, DCAF8, DCLRE1A, DDX41, DDX47, DDX49, DDX50, DDX54, DHX35, DHX9, DLGAP4, DMAP1, DNAJC8, DNMT1, DNTTIP2, DSCC1, DSG2, DSN1, DTL, DYRK1A, EMD, EMG1, ENY2, ESCO2, ESS2, EVPL, EXO1, EXOSC10, EXOSC9, FAM111A, FANCA, FANCD2, FANCI, FANCL, FBXO3, FCF1, FIGNL1, FIP1L1, FLYWCH1, FPGT, FTO, GATAD1, GCFC2, GINS2, GINS3, GPATCH8, GPD1, GPX1, GTF2E2, H2BC1, HEATR1, HINT2, HLTF, HNRNPH2, HOXC10, HPCAL1, IGBP1, IMP3, IMP4, INO80C, INTS10, INTS11, INTS15, INTS4, INTS9, IRF2, KANK2, KDM2A, KDM5C, KHDC4, KMT5C, LAGE3, LAS1L, LDB1, LEMD2, LEMD3, LIG1, LIMD1, LMNA, LMNB1, LMNB2, LYSMD2, MAD1L1, MAD2L1, MAP2K7, MARK3, MAU2, MCM10, MCM2, MCM3AP, MCM4, MCM5, MCM6, MCM7, MCRS1, MDN1, MED12, MED17, MED23, MED24, MED8, MEF2D, MFAP1, MIER1, MIS12, MIS18BP1, MLF2, MLH1, MMS22L, MND1, MPHOSPH6, MPI, MPRIP, MRE11, MRRF, MSH2, MSH3, MSH6, MTO1, MTREX, MYBL2, MYL3, NACC1, NAT10, NBN, NCOA5, NDC1, NELFE, NES, NFIA, NGDN, NKAP, NOC4L, NOL11, NOL7, NOL9, NOP56, NOP58, NPAT, NR4A1, NRM, NUCLEOLIN, NUP35, NUP37, NUP50, NUP58, NUP62, ORC2, ORC6, PAK1IP1, PARG, PARP2, PCID2, PCLAF, PCNA, PEF1, PELP1, PFKFB3, PHF6, PHIP, PHLDB2, PLRG1, PNN, POLA1, POLA2, POLD1, POLD2, POLD3, POLE, POLE2, POLR1H, POLR3A, POLR3B, POLR3E, POM121, PPIE, PPIG, PPIH, PPIL2, PPP4R3A, PPP4R3B, PQBP1, PRIM1, PRIM2, PRKCQ, PRP4K, PRPF3, PRPF38A, PRSS23, PSPC1, PTPA, PUS1, PWP2, PZP, QKI, QRICH1, RAD18, RAD50, RAD54B, RAD54L2, RAD9A, RAMAC, RBM15B, RBM7, RBM8A, RECQL5, RFC1, RFC2, RFC3, RFC4, RFC5, RFWD3, RIF1, RNASEH2B, RNF168, RNF20, RNF40, RPA1, RPA2, RPP38, RPRD2, RPS19BP1, RPS6KA5, RRN3, RRP9, SAFB, SAP130, SAP30BP, SASS6, SCAI, SCLY, SENP1, SENP2, SENP3, SENP6, SFSWAP, SIN3B, SIRT1, SLF1, SLF2, SMARCAL1, SMC1B, SMNDC1, SNRNP27, SNRNP40, SPAST, SPIN2A, SPOUT1, SRRM2, SSRP1, STEEP1, STK4, SUGP1, SUMO3, SUN1, SURF2, SUV39H1, SUV39H2, SYF2, SYNE2, TADA3, TAF4, TAF5L, TAF6L, TBL1XR1, TBL3, TBPL1, TBPL2, TCF12, TERF2IP, TEX10, THOC1, THOC5, THOC6, TIA1, TIMELESS, TIPIN, TMEM209, TMEM41B, TMX4, TOPBP1, TOR1AIP1, TOX4, TP53BP1, TRIML2, TRMT10A, TRMT13, TRMT2A, TRMT61A, TSEN34, TSLIG2, TSSC4, UBE2V2, UBQLN2, UBR7, UBTF, UIMC1, USP1, USP28, UTP15, UTP18, UTP3, UTP4, VRK3, WAC, WDHD1, WDR18, WDR3, WDR33, WDR43, WDR75, WDR89, YAP1, YEATS4, YTHDC1, ZBED1, ZBTB33, ZC3H4, ZC3H8, ZC3HC1, ZCCHC7, ZCCHC9, ZFC3H1, ZMAT2, ZMYM1, ZNF146, ZNF326, ZNF830

Column: NIHMS2000751-supplement-3.xlsx-C_-_5-way_venn_protein_list-iPOND-iTRAQ
Genes (366): ACAT2, ACTL6B, ACTR2, ADK, AFG3L2, AIFM1, AKR1C3, AKT2, ALB, ALDH9A1, ALG6, ALKBH5, AMBRA1, AMN, ANAPC7, ANP32E, APOOL, ARFGAP1, ARID5B, ARL6IP4, ARPC5, ATAD5, ATF1, ATM, ATP5F1A, ATP5F1C, ATP6V1C1, ATPAF1, BAG3, BAG6, BAP1, BAZ1B, BRD4, BROX, BTAF1, C1orf35, C1orf52, CBFB, CBX1, CCAR2, CCDC47, CCT7, CDC45, CDCA7, CDK2, CDKN2A, CDYL, CDYL2, CEBPB, CENPF, CFDP1, CGGBP1, CHAF1A, CHAF1B, CHD1, CHMP4B, CHORDC1, CHTF18, CLIC1, CLSPN, CNDP2, COPE, COX5A, CPNE1, CSE1L, CSTF3, CUL4B, CYCS, DARS2, DCTN2, DCUN1D1, DDX27, DDX42, DHTKD1, DHX16, DHX32, DHX38, DIRAS1, DNAI1, DNAJB1, DNM1L, DNM2, DNMT1, DNPEP, DPY30, DTL, DTYMK, DYNLL1, EHMT2, EIF2AK2, EIF3C, EIF3I, ELAC2, ESD, ETHE1, EXOSC10, FAF1, FAHD1, FAM111A, FANCA, FDPS, FEN1, FHL1, FNBP4, FOXRED1, GCDH, GEMIN4, GINS1, GINS3, GINS4, GLO1, GMDS, GMFB, GMPS, GPR4, GPS1, GRIN3A, GTF2B, GTF2I, GTF3C4, GTPBP3, HAT1, HINT1, HIRIP3, HLTF, HNRNPDL, HPCAL1, HSCB, HSPA4, HSPA4L, ICMT, IDH2, IK, IMP3, INTS6, INTS7, IPO9, ISCA1, KIF11, KIFC1, KLF5, KPNA2, KPNA3, LDAH, LGALS1, LIG1, LIG3, LIN54, LUC7L3, LYRM7, LZIC, MAFG, MAP2K1, MAPRE1, MBD3, MCL1, MCM2, MCM3, MCM5, MCM7, MDN1, MED1, MFN1, MLH1, MMS22L, MRE11, MRM1, MRPL14, MRPL17, MRPL19, MRPL39, MRPL53, MRPS2, MRPS33, MRPS34, MSH2, MSH3, MSH6, MTA2, MTG2, MTREX, NACC1, NAMPT, NAT10, NBN, NCSTN, NDUFA6, NFIC, NLRX1, NNMT, NOB1, NOC3L, NOC4L, NOSIP, NSL1, NT5C2, NUB1, OAS3, OR1L3, ORC2, PAFAH1B2, PARP2, PBX1, PCLAF, PCNA, PCNP, PDCD4, PDE12, PDP1, PES1, PFKL, PFKM, PGAM1, PGD, PGK2, PHAX, PIN4, PMPCB, PMS1, POLA1, POLD1, POLD2, POLD3, POLE2, POLE4, POLR1F, POLR2L, POR, PPIF, PPIL4, PPP1R10, PPP4C, PRCC, PRDX3, PREPL, PRIM1, PRIM2, PRMT1, PRPF31, PSMA5, PSMC1, PSMC4, PSMD13, PSMD4, PSMD5, PSMD8, PSME3, PTGR3, PTRH1, PTRHD1, PWP2, QSER1, RAD18, RAD50, RANBP2, RBBP4, RBM12, RBM15, RBM17, RCOR1, REXO2, REXO4, RFC1, RFC2, RFC3, RFC4, RFC5, RIN2, RING1, RNASEH2A, RNASEH2B, RNF168, RNF40, RNH1, RPA1, RPA2, RPS6KA2, RPUSD2, RREB1, RSL1D1, RTCA, SAAL1, SAMHD1, SAP30, SART3, SCAF4, SCP2, SEC23A, SEC24C, SERPINB3, SERPINB8, SH3YL1, SKP1, SKP2, SLC25A10, SLC25A3, SLF2, SMAD1, SMARCA5, SMC5, SMNDC1, SMS, SNRPC, SNRPE, SNW1, SNX3, SRBD1, SRP9, SSRP1, STAT3, STXBP1, SUCLG2, SUMO2, SUPT16H, TAF9B, TANC2, TARDBP, TARS1, TBCB, TCEANC2, TCP1, TEFM, THNSL1, THOC6, TIMELESS, TLE5, TMED10, TOP2A, TRHDE, TRIM24, TRIM25, TRIM27, TRIM28, TRIM33, TRIP12, TRMT1, TRMU, TXNDC9, U2SURP, UBE2I, UBE4B, UCHL5, UFC1, UHRF1, UHRF2, UNG, UPP1, USP1, USP48, USP7, UTP20, VPS26A, WDHD1, WDR70, WDR74, WDR82, WIZ, WRNIP1, XPOT, XRCC1, XRCC5, XRCC6, YME1L1, ZNF326, ZNF629, ZRANB3

Column: NIHMS2000751-supplement-3.xlsx-C_-_5-way_venn_protein_list-iPOND-SILAC
Genes (217): AKR1A1, ALKBH2, AP3S1, APEX2, APTX, ARHGDIA, ARID3A, ARID3B, ASF1B, ATAD5, ATR, BAZ1B, BLM, BRD2, BRD3, BRD4, C5orf24, CASP14, CASP2, CBX2, CBX4, CDC45, CDYL, CENPI, CGGBP1, CHAF1A, CHAF1B, CHD1L, CHTF18, CIAPIN1, CIT, CLSPN, CTSD, DCLRE1A, DNAJB6, DNMT1, DSCC1, DTL, EHMT1, EHMT2, ELL, ERCC1, ERCC4, ERCC6, ESCO2, EXO1, EYA4, FANCD2, FANCI, FEN1, FOXK1, FOXK2, FOXP1, GCFC2, GINS1, GINS3, GINS4, GTF2I, GTSE1, HIRA, HIRIP3, HMCES, HSPA4L, HSPB1, INTS14, KBTBD6, KDM4B, KIFC1, LIG1, LIG3, LIN54, LRRC41, MCM10, MCM2, MCM3, MCM4, MCM5, MCM6, MCM7, MCM8, MCM9, MCMBP, METTL1, MMS22L, MRE11, MSH2, MSH3, MSH6, NACC2, NBN, NELFCD, NOSIP, NSMCE2, NSMCE3, NSMCE4A, PARG, PCLAF, PCNA, PHAX, PIAS1, PIAS3, PNKP, POLA1, POLA2, POLB, POLD1, POLD2, POLD3, POLE, POLE2, POLR1A, POLR1F, PRIM1, PRIM2, PUS1, RAD18, RAD50, RAD54L2, RAD9A, RBBP4, RBBP8, RBPJ, RECQL5, REPIN1, RFC1, RFC2, RFC3, RFC4, RFC5, RNASEH2A, RNASEH2B, RNASEH2C, RPA1, RPA2, RREB1, RTF2, SDE2, SEPHS1, SERPINB3, SIMC1, SIX2, SIX4, SKP2, SLF1, SLF2, SLX4, SMARCA1, SMARCA5, SMARCAD1, SMARCAL1, SMC5, SMC6, SPRTN, SRBD1, SRP68, SSRP1, SUPT16H, TCEAL4, TDP1, TFAP4, THOC1, TIMELESS, TIPIN, TLE4, TLK1, TLK2, TONSL, TOP2A, TOP3A, TOPBP1, TOX4, TRIM24, TRIM33, TSEN34, TWNK, TXNDC17, UAP1, UBN2, UGDH, UNG, USP1, USP22, USP34, USP37, USP7, WDHD1, WDR48, WIZ, XRCC1, XRCC3, YY1, YY2, ZC3H14, ZC3HAV1L, ZEB2, ZHX2, ZIC5, ZKSCAN8, ZMYND8, ZNF121, ZNF24, ZNF280B, ZNF3, ZNF316, ZNF32, ZNF35, ZNF362, ZNF384, ZNF518B, ZNF629, ZNF644, ZNF687, ZNF7, ZNF770, ZNF79, ZRANB3, ZSCAN29

Column: NIHMS2000751-supplement-3.xlsx-C_-_5-way_venn_protein_list-WESSEL
Genes (593): AAMP, AASDHPPT, ABHD14B, ACAT2, ACP1, ACSS2, AHCY, AIP, AK1, AKR1A1, AKR1B1, ALKBH2, ANAPC7, ANLN, ANP32B, ANP32E, ANXA1, APEX2, APTX, AQR, ARID3B, ARIH2, ASF1B, ATAD5, ATM, ATP6V1C1, ATR, ATRIP, ATXN10, BAZ1B, BBX, BLM, BOLA2, BPTF, BRAT1, BRD2, BRD3, BRD4, BRIP1, BTAF1, BUB3, BUD31, C5orf24, C9orf78, CACYBP, CAND1, CASP2, CBX1, CBX2, CBX3, CBX5, CCAR1, CCNA2, CDC45, CDC5L, CDC7, CDC73, CDK1, CDK11B, CDK2, CDK5, CDK6, CDK7, CDK9, CDYL, CFDP1, CGGBP1, CHAF1A, CHAF1B, CHAMP1, CHD1, CHD1L, CHD4, CHD8, CHEK2, CHTF18, CIAPIN1, CKB, CLIC1, CLIC4, CLSPN, CMPK1, CMTR1, COASY, COPE, COPS2, COPS4, COPS5, COPS6, CSE1L, CSNK2A1, CTBP1, CTBP2, CTNNBL1, CTR9, CUL1, CUL2, CUL3, CUL4A, CUL4B, CUL5, CUX1, CWC22, CWF19L1, DCAF1, DCLRE1A, DCUN1D5, DDB1, DDHD1, DDX23, DDX41, DDX42, DDX46, DFFA, DHX15, DHX16, DHX38, DHX40, DIS3, DMAP1, DNAAF5, DNAJA1, DNAJA2, DNAJB1, DNAJB6, DNAJC8, DNAJC9, DNMT1, DRAP1, DSCC1, DTL, DTYMK, DUS1L, DUS3L, DUSP23, DUT, ECT2, EEFSEC, EHMT1, EHMT2, EIF4A3, EIF4H, EIF5A, ELAC2, EP400, ERCC1, ERCC2, ERCC3, ERCC4, ERCC6, ESCO2, EXO1, EXOSC2, EXOSC4, EXOSC9, EYA3, EYA4, FAM111A, FAM50A, FANCA, FANCD2, FANCG, FANCI, FBXO22, FEN1, FIGNL1, FKBP5, FLYWCH2, FOXK1, FOXK2, FOXP1, GALK1, GATAD2A, GATAD2B, GBE1, GCFC2, GINS1, GINS2, GINS3, GINS4, GLO1, GLRX3, GMPS, GPATCH11, GPKOW, GPS1, GRHPR, GSTP1, GTF2B, GTF2E2, GTF2F1, GTF2F2, GTF2I, GTF3C1, GTF3C2, GTF3C3, GTF3C4, GTF3C5, HAT1, HCFC1, HDAC1, HDAC2, HDGFL2, HEATR3, HELLS, HIC2, HIRA, HIRIP3, HLTF, HMBOX1, HMCES, HMG20A, HMG20B, HNRNPD, HSP90AA1, HSP90AB1, HSPA4, HSPA4L, HSPA8, HTATSF1, IDI1, IK, ILKAP, INTS10, INTS12, INTS13, INTS3, INTS4, INTS7, INTS9, IRF2BP1, IRF2BP2, IWS1, JADE3, KAT2A, KCTD15, KDM1A, KDM3B, KIF2A, KIF4A, KIFC1, KIN, KLF16, LARP7, LDB1, LGALS1, LIG1, LIG3, LIN54, LRR1, LRRC41, LUC7L2, MAP2K3, MASTL, MAT2A, MAT2B, MAU2, MAZ, MBD3, MCM10, MCM2, MCM3, MCM4, MCM5, MCM6, MCM7, MCM8, MCM9, MCMBP, MDN1, MED1, MED15, MED20, MED23, MED24, METTL3, MGA, MLH1, MMS22L, MOB1B, MORC2, MORC3, MRE11, MSH2, MSH3, MSH6, MSL2, MTA1, MTA2, MTAP, MTBP, MTREX, MUTYH, NACC1, NACC2, NAMPT, NASP, NBN, NCAPD3, NCAPG2, NCOR2, NELFA, NELFCD, NFATC2IP, NFIC, NME2, NOSIP, NPLOC4, NQO1, NR2C2, NR2F1, NR2F2, NSL1, NSMCE2, NSMCE3, NSMCE4A, NUDT5, NXN, ONECUT3, ORC2, ORC3, ORC4, ORC5, ORC6, OTUB1, PAF1, PAPOLA, PAPSS1, PAPSS2, PARG, PARP1, PARP2, PAXBP1, PCBP1, PCLAF, PCNA, PCNP, PDE12, PDS5A, PFN1, PGK1, PGP, PHC2, PHF14, PHF8, PIAS1, PIAS2, PIAS3, PIAS4, PIN1, PLAA, PML, PMM2, PMS1, PNKP, POGZ, POLA1, POLA2, POLB, POLD1, POLD2, POLD3, POLE, POLE2, POLR3B, PPA1, PPID, PPIH, PPIL2, PPIL4, PPM1G, PPME1, PPP1R10, PPP1R8, PPP4R3B, PRCC, PRIM1, PRIM2, PRKDC, PRMT1, PRPF4, PRPF6, PSMA5, PSMC3, PSMC3IP, PSMC4, PSME3, PSME3IP1, PSMG1, PTGES3, PUS1, PUS7, QRICH1, RACGAP1, RAD18, RAD21, RAD50, RAD9A, RB1, RBBP4, RBBP7, RBBP8, RBM12, RBM17, RBM22, RBM27, RBM4, RECQL, RECQL5, RFC1, RFC2, RFC3, RFC4, RFC5, RFWD3, RNASEH2A, RNASEH2B, RNASEH2C, RNF168, RNF2, RNF20, RNF40, RNGTT, RNH1, RNPEP, RPA1, RPA2, RPA3, RPP30, RPRD1A, RPS6KA1, RPUSD2, RREB1, RSF1, RTF1, RTF2, RTRAF, RUVBL2, S100A11, SAE1, SAMHD1, SART1, SART3, SATB1, SBDS, SBNO1, SCAF8, SCML2, SDE2, SEPHS1, SET, SF3A1, SF3B2, SIMC1, SIN3A, SIX2, SIX4, SKP1, SLC4A1AP, SLF1, SLF2, SLFN5, SLX4, SMARCA1, SMARCA5, SMARCAD1, SMARCAL1, SMC1A, SMC1B, SMC2, SMC3, SMC4, SMC5, SMC6, SMCHD1, SMTN, SMU1, SNAPC4, SNRNP200, SPDL1, SPRTN, SRBD1, SRM, SRP14, SRRT, SSB, SSRP1, STAT1, SUMO2, SUPT16H, SUPT5H, SUPT6H, SYMPK, TALDO1, TBCB, TBL1XR1, TBP, TCEA1, TCEANC2, TCF20, TDP1, TFAP4, TFIP11, THOC2, THOC6, THUMPD1, TIMELESS, TKT, TLE3, TLK1, TLK2, TONSL, TOP2A, TOP2B, TOP3A, TOPBP1, TP53, TP53BP1, TRAIP, TRIM24, TRIM28, TRIM33, TRMT1, TRMT6, TRRAP, TSEN34, TTLL12, TWNK, TXN, TXNDC17, TXNL1, U2SURP, UBA1, UBA2, UBE2I, UBE2M, UBE2T, UBE2V1, UBN2, UBR5, UGDH, UHRF1, UNG, USP1, USP11, USP24, USP34, USP37, USP39, USP48, USP5, USP7, VBP1, VCP, WAPL, WDHD1, WDR4, WDR48, WDR70, WDR82, WIZ, WRNIP1, XPO5, XPOT, XRCC1, XRCC3, XRCC5, XRCC6, YY1, ZBTB39, ZC3H11A, ZC3H4, ZFC3H1, ZKSCAN8, ZNF148, ZNF189, ZNF207, ZNF24, ZNF280B, ZNF3, ZNF35, ZNF362, ZNF384, ZNF451, ZNF518B, ZNF629, ZNF644, ZNF689, ZNF721, ZNF768, ZNF770, ZRANB2, ZRANB3

Column: NIHMS2000751-supplement-5.xlsx-Cleaned-Protein_name
Genes (11): DNMT1, EHMT1, FAM111A, FANCD2, FANCI, HNRNPK, RAD18, RFC1, RPA1, SUMO2, SUPT16H

Column: NIHMS2000751-supplement-6.xlsx-A_-_Subset-Protein_symbol
Genes (151): ACTB, ACTN1, ACTN4, ANLN, ATAD5, ATM, BABAM1, BABAM2, BARD1, BAZ1B, BLM, BRCA1, BRCC3, BRD4, BRIP1, CDC45, CDCA5, CDYL, CFDP1, CHAF1A, CHAF1B, CLSPN, CUL4B, DSCC1, DTL, EHMT2, EXO1, FAM111A, FANCA, FANCB, FANCD2, FANCG, FANCI, FEN1, FLNB, FLNC, GINS1, GINS4, GTF2I, HIRIP3, KIFC1, KPNB1, LIG1, LIG3, LMNA, LMNB1, LMNB2, MCM10, MCM2, MCM3, MCM4, MCM5, MCM6, MCM7, MDC1, MDN1, MLH1, MMS22L, MRE11, MSH2, MSH3, MSH6, MTREX, MYH9, NACC1, NBN, NCOA5, NUP107, NUP133, NUP153, NUP155, NUP160, NUP188, NUP205, NUP214, NUP35, NUP43, NUP50, NUP54, NUP93, NUP98, PARG, PARP2, PCLAF, PCNA, POLA1, POLA2, POLD1, POLD2, POLD3, POLE, POLE2, PRIM1, PRIM2, RAD18, RAD21, RAD50, RAD51, RAD54L, RAN, RANBP2, RANGAP1, RBBP4, RECQL5, RFC1, RFC2, RFC3, RFC4, RFC5, RIF1, RMI1, RNASEH2A, RNASEH2B, RPA1, RPA2, RPA3, S100A6, SEH1L, SLF1, SLF2, SMARCA5, SMARCAL1, SMC1A, SMC3, SMC5, SSRP1, STAG1, STAG2, SUN1, SUN2, SUPT16H, TES, TIMELESS, TLN1, TMPO, TONSL, TOP2A, TOP3A, TOPBP1, TPR, TRIM33, UIMC1, UNG, USP1, USP7, VCL, WAPL, WDHD1, WIZ, XRCC1, ZYX
